Source: Rummagene, which extracts columns of genes from supplementary tables. Genes are given as human symbols even where the study used another organism, and not in the table's order.

Genes (5): CPE, MEGF8, NEGR1, NUCB1, SEMA7A
Column: sj-docx-2-msj-10.1177_13524585221125369.docx-0-Gene; sj-docx-4-msj-10.1177_13524585221125369.docx-0-Protein
Caption: sj-docx-2-msj-10.1177_13524585221125369 – Supplemental material for Neurodegeneration and humoral response proteins in cerebrospinal fluid associate with pediatric-onset multiple sclerosis and not monophasic demyelinating syndromes in childhood  Click here for additional data file

Paper: PMC9896265
